Source: Rummagene, which extracts columns of genes from supplementary tables. Genes are given as human symbols even where the study used another organism, and not in the table's order.

Genes (2013): A1CF, AADAC, ABCC3, ABCC6, ABCC8, ABCG2, ABHD1, ABI3, ABI3BP, ABO, ACAA1, ACADL, ACAN, ACCS, ACD, ACE, ACKR2, ACOT1, ACOT2, ACOT4, ACOT9, ACOX2, ACP3, ACP7, ACSBG1, ACSL5, ACSL6, ACSM1, ACSM2A, ACSM2B, ACSM3, ACTA2, ACTL6B, ADA2, ADAM28, ADAM33, ADAM9, ADAMTS18, ADAMTS19, ADAMTS2, ADAMTS9, ADAMTSL3, ADAMTSL4, ADAMTSL5, ADAP2, ADARB2, ADCY10, ADCYAP1R1, ADD2, ADGRA1, ADGRA2, ADGRE1, ADGRE2, ADGRF4, ADGRG2, ADGRG4, ADGRG5, ADH4, ADM2, ADORA3, ADRA1B, ADRA1D, ADTRP, AEBP1, AGMAT, AGMO, AGT, AGTR1, AGXT, AGXT2, AHNAK, AHSG, AIFM2, AJAP1, AKAP4, AKAP5, AKAP6, AKNAD1, AKR1B10, AKR1B15, AKR1C2, AKR1D1, ALB, ALDH1A1, ALDH1L1, ALDH1L2, ALDH3B1, ALDH3B2, ALOX15B, ALOX5AP, ALPI, ALPK2, ALPK3, AMBP, AMDHD1, AMER3, AMIGO2, AMN, AMPH, ANGPTL3, ANK2, ANKFN1, ANKRD1, ANKRD29, ANKRD63, ANKS4B, ANO3, ANO9, ANPEP, ANXA1, ANXA11, ANXA13, ANXA2, ANXA3, ANXA4, ANXA8, ANXA8L1, AOAH, AOC1, AOPEP, AP1M2, AP1S3, AP3B2, APBB1IP, APOA1, APOA2, APOA4, APOA5, APOB, APOBEC3B, APOBEC3C, APOBR, APOC1, APOC3, APOE, APOF, APOH, APOL6, APOM, AQP1, AQP10, AQP3, ARAP2, AREG, ARHGAP10, ARHGAP27, ARHGAP29, ARHGAP30, ARHGAP36, ARHGAP40, ARHGAP6, ARHGAP9, ARHGDIB, ARHGEF3, ARHGEF35, ARHGEF5, ARID3A, ARK2C, ARPP21, ARSI, ARSJ, ARSL, ART4, ARTN, ASCL1, ASGR2, ASIC4, ASPG, ASTL, ATCAY, ATL3, ATP1A1, ATP1A3, ATP1A4, ATP4A, ATP6V0A4, ATP6V0E1, ATP6V1G2, ATP7B, ATP8B1, ATP8B4, AZU1, B2M, B3GNT9, B4GALT1, BAG2, BAIAP2L1, BAMBI, BANK1, BARX1, BCAP29, BCAR1, BCL2L14, BCL2L2-PABPN1, BDKRB1, BDKRB2, BEND6, BHLHE40, BHMT, BICDL2, BIRC3, BLNK, BLVRB, BMP10, BMP2, BMP4, BNC1, BOK, BRINP3, BRSK2, BSN, BSND, BSPRY, BST1, BST2, BTK, C17orf107, C1QL3, C1QL4, C1R, C1S, C1orf116, C1orf210, C22orf42, C2CD4A, C2CD5, C2orf72, C2orf80, C3, C3AR1, C3orf52, C3orf85, C4BPB, C4orf50, C5AR2, C5orf46, C5orf58, C6, C6orf132, C8A, C8B, CA4, CACNA1B, CACNA1E, CACNG2, CACNG7, CALB2, CALD1, CALHM4, CALY, CAMK2N2, CAMKV, CAPG, CAPN13, CARD6, CARMIL2, CARMIL3, CARNS1, CASP1, CASP10, CASP4, CASP8, CASQ1, CASR, CAV2, CAVIN1, CAVIN3, CBLN2, CCDC122, CCDC200, CCDC69, CCDC92B, CCDC9B, CCKBR, CCL4, CCL4L2, CCN1, CCN2, CCN4, CCNB3, CCND2, CCP110, CCR1, CCRL2, CD109, CD14, CD163, CD164, CD180, CD200R1, CD28, CD2AP, CD300A, CD300C, CD300E, CD33, CD36, CD44, CD53, CD7, CD84, CD86, CDC42BPG, CDC42EP1, CDC50B, CDCP1, CDH1, CDH11, CDH3, CDH7, CDK3, CDK5R2, CDKN2B, CDS1, CEACAM1, CEBPA, CEBPB, CEBPD, CELF3, CELF4, CELSR2, CELSR3, CEMIP, CENPVL1, CENPVL2, CETP, CFAP58, CFAP92, CFHR1, CFTR, CGB5, CGN, CGNL1, CHAC1, CHD6, CHD8, CHI3L1, CHMP4C, CHN1, CHPF, CHRDL2, CHRNA4, CHRND, CHRNG, CHST13, CHST5, CHST9, CHSY3, CIDEC, CILK1, CILP, CLCN1, CLDN19, CLDN2, CLDN23, CLDN4, CLDN6, CLDN7, CLDN9, CLEC11A, CLEC1B, CLEC7A, CLIC2, CLIC3, CLIC5, CLMB, CLRN3, CLU, CLVS2, CMKLR1, CMTM6, CNBD2, CNN1, CNTFR, CNTN5, CNTN6, CNTNAP5, COBL, COBLL1, COL12A1, COL15A1, COL17A1, COL19A1, COL1A1, COL1A2, COL21A1, COL3A1, COL4A3, COL4A4, COL5A1, COL5A2, COL6A2, COL6A3, COL6A5, COL8A2, COL9A3, COLEC12, COPZ2, COX6B2, COXFA4L3, CPA1, CPN2, CPNE9, CPQ, CPS1, CPVL, CPZ, CRB3, CREB3L1, CREB3L2, CREB3L3, CRISPLD2, CRMP1, CRTAC1, CRYBG2, CRYGC, CRYZ, CSF1, CSF1R, CSF2RA, CSF2RB, CSF3R, CSPG4, CSPG5, CSRNP1, CSRNP3, CSRP1, CST5, CST6, CSTA, CTAGE15, CTAGE4, CTAGE6, CTAGE8, CTAGE9, CTSA, CTSH, CTSL, CTSO, CTSS, CTSV, CTSZ, CX3CR1, CXCL1, CXCL10, CXCL14, CXCL16, CXCL8, CXXC4, CYB5R2, CYBA, CYBB, CYBRD1, CYP19A1, CYP1A1, CYP1A2, CYP2B6, CYP2C18, CYP2S1, CYP2W1, CYP4B1, CYP4F12, CYP4F3, CYRIA, CYS1, CYSLTR1, CYTH4, CYTIP, DACH2, DAPP1, DCBLD1, DCN, DCX, DDR1, DDR2, DEFB1, DENND1C, DENND2C, DENND2D, DEPTOR, DGAT2, DHRS2, DHRS4, DIAPH3, DIO1, DIO3, DIS3L, DISP2, DISP3, DLEU7, DLK1, DLL1, DLL3, DLX3, DMBX1, DMKN, DMRTC1, DMRTC1B, DNAJC22, DNASE1L3, DOC2A, DOCK2, DOCK5, DOCK8, DOCK9, DPEP1, DPP4, DPYS, DPYSL5, DRAXIN, DRP2, DSC1, DSC2, DSC3, DSCAM, DSE, DSG1, DSG2, DSG3, DSP, DTX3L, DTX4, DUSP26, DUSP9, EBF1, EBI3, ECHDC2, ECM2, ECSCR, EDN1, EDNRB, EEF1A2, EFCAB5, EFCC1, EFEMP2, EFNA1, EFNB2, EGFL6, EGR1, EHBP1L1, EHD2, EIF4EBP1, ELAVL2, ELAVL3, ELAVL4, ELF1, ELF3, ELF4, ELL2, ELOVL1, ELOVL7, EMILIN2, EMP2, ENDOD1, ENO2, ENPP1, ENPP7, ENTPD8, EPAS1, EPCAM, EPGN, EPHA1, EPHA3, EPHA5, EPN3, EPO, EPS8L2, EPSTI1, ERAP2, ERICH3, ERICH5, ERP27, ERVH48-1, ESRP1, ESRP2, ESRRB, ETNPPL, EVX1, EXOC3L4, EZR, F10, F11R, F13A1, F2, F2RL1, F3, F7, FABP1, FADS6, FAH, FAM110C, FAM114A1, FAM131B, FAM13C, FAM151A, FAM20A, FAM228A, FAM3B, FAM78B, FAM81A, FAM90A1, FAT2, FAXC, FBLN1, FBLN5, FBN1, FBP1, FBXL16, FBXL8, FBXO2, FBXO32, FBXO4, FBXW12, FCER1G, FCGR1A, FCGR2A, FCGRT, FCHO1, FCMR, FERMT1, FERMT3, FES, FETUB, FGA, FGB, FGD2, FGF3, FGF9, FGFBP3, FGG, FGL1, FGL2, FIBIN, FILIP1L, FIS1, FKBP11, FKBP14, FLT1, FMN2, FMNL2, FMO1, FMO2, FMO4, FMOD, FN1, FNDC3B, FOLH1, FOLR2, FOS, FOSB, FOSL2, FOXA3, FOXB1, FOXD4L3, FOXE1, FPR1, FREM2, FRK, FRMD5, FRMPD3, FRZB, FSHR, FST, FTCD, FTL, FUT3, FUT4, FUT9, FXYD5, FXYD7, FYB1, FYB2, FZD3, FZD6, FZD8, G0S2, GABBR2, GABRA1, GABRG2, GABRG3, GABRP, GABRR1, GAD1, GAD2, GADD45B, GAL3ST3, GALM, GALNT12, GALNT3, GALNT6, GATA3, GATA4, GATA5, GATA6, GATAD2A, GBA3, GBGT1, GBP2, GBP3, GBX1, GBX2, GCGR, GCH1, GCKR, GCNT1, GCOM1, GCSAM, GDAP1L1, GDF6, GFI1B, GFPT2, GFRA1, GGT1, GGT7, GGTLC2, GGTLC3, GHR, GHRH, GIMAP1, GIMAP2, GIMAP6, GIMAP8, GINM1, GIPC2, GJB1, GJB2, GJB6, GJC3, GLDN, GLIPR1, GLIPR1L1, GLRA2, GLTPD2, GMFG, GMIP, GMPPA, GNAO1, GNG3, GNG4, GOLGA6A, GOLGA6L7, GOLT1A, GP6, GPAT3, GPC2, GPC3, GPC5, GPD1, GPM6B, GPNMB, GPR101, GPR132, GPR139, GPR141, GPR149, GPR17, GPR21, GPR26, GPR34, GPR37, GPR62, GPR65, GPR78, GPRC5C, GPX5, GPX8, GRAMD2A, GREP1, GRHL2, GRHL3, GRIA2, GRIK3, GRIN2A, GRM1, GRM3, GRM4, GRM7, GRPR, GSAP, GSDMD, GSG1L, GSN, GSTA1, GSTA2, GSX1, GSX2, GUCA2A, GUCY1A1, GUCY2C, GUCY2D, GZMA, HAAO, HACD4, HAND1, HAND2, HAO2, HAPLN1, HAPLN2, HAS2, HBA1, HBA2, HBEGF, HBG1, HBM, HCK, HCLS1, HCRT, HERC6, HFE, HGD, HGF, HHATL, HHEX, HHLA2, HKDC1, HLA-DPA1, HLA-DRB5, HMGCS2, HMX1, HNF4A, HNMT, HOGA1, HOXA2, HOXB13, HOXC8, HP, HPD, HPGD, HPGDS, HPN, HPR, HPSE, HPSE2, HPX, HRC, HRG, HRH3, HS3ST1, HS3ST2, HS6ST2, HSD17B2, HSD3B1, HSPA4L, HSPA6, HSPB6, HSPB7, HSPB8, HSPG2, HTATIP2, HTR6, HTRA3, HYAL1, ICAM2, ICAM5, ICOSLG, IFI35, IFIH1, IFITM2, IFITM3, IFNL4, IGF2, IGFBP3, IGFBP7, IGFL2, IGFL4, IGSF1, IGSF10, IGSF9B, IKBIP, IKBKE, IL11, IL12RB2, IL17RE, IL17REL, IL18, IL18R1, IL1R1, IL1RAP, IL1RN, IL2RB, IL2RG, IL32, IL33R, IL36RN, IL4R, IL6R, IL6ST, IL7R, ILDR2, INA, INHA, INHBE, INMT, INSL6, IP6K3, IQGAP1, IRF1, IRF4, IRF6, IRF8, IRX6, ISL2, ITGA1, ITGA11, ITGA3, ITGAL, ITGAM, ITGAX, ITGB2, ITGB4, ITGB6, ITIH1, ITIH2, ITIH4, ITIH5, ITPKA, ITPR1, ITPR2, IYD, JADE2, JAML, JDP2, JOSD2, JPH1, JPH2, JPH4, KANK4, KATNAL1, KCNA2, KCNA3, KCNA4, KCNC1, KCNE1, KCNE3, KCNE4, KCNH1, KCNH4, KCNH8, KCNJ10, KCNJ11, KCNJ15, KCNJ16, KCNJ3, KCNJ6, KCNJ9, KCNK10, KCNK6, KCNK9, KCNMA1, KCNMB2, KCNQ2, KCNQ5, KCNT1, KCNV1, KCTD14, KDELR3, KDF1, KDR, KIAA0040, KIAA0408, KIF19, KIF1A, KIF5A, KIF5C, KIRREL2, KIRREL3, KLB, KLC3, KLF2, KLHDC7B, KLHL31, KLHL35, KLK6, KNG1, KRT15, KRT16, KRT17, KRT18, KRT19, KRT23, KRT24, KRT3, KRT4, KRT5, KRT6C, KRT7, KRT8, KRT80, KRTAP5-1, KYNU, L1CAM, L1TD1, LACC1, LAD1, LAIR1, LAMA5, LAMB3, LAMB4, LAMC2, LAMC3, LAMP5, LANCL3, LAPTM5, LARGE2, LAYN, LBP, LBX1, LCK, LCN12, LCNL1, LCP1, LDB3, LDLRAD1, LECT2, LEFTY2, LFNG, LGALS12, LGALS2, LGALS3, LGALS3BP, LGR6, LGSN, LHFPL4, LHX1, LHX8, LILRB5, LINGO3, LIPC, LIPH, LLGL2, LMCD1, LMNA, LMO7, LMX1B, LNPEP, LOC102723475, LOC102724197, LONP1, LOX, LOXL1, LPA, LPAR4, LPAR5, LPIN3, LPO, LRATD2, LRG1, LRRC19, LRRC31, LRRC32, LRRC38, LRRC3C, LRRC55, LRRC8E, LRRK1, LRRN4, LRRTM2, LSP1, LSR, LTBR, LUM, LURAP1L, LY6E, LY6G6C, LY96, LYL1, LYN, LYPD6B, MAB21L4, MACC1, MAL, MALL, MALRD1, MAMDC2, MAN1A1, MAN2A1, MAOB, MAP3K21, MAPK10, MAPK8IP1, MAPT, MARVELD2, MARVELD3, MAST1, MAT1A, MATN1, MATN2, MATN3, MBL2, MBP, MCOLN2, MCOLN3, MCTP2, ME1, MEGF10, MELTF, MEP1A, MESP1, MET, METTL24, MFAP4, MFAP5, MFSD2A, MFSD6L, MGAT5B, MGP, MGST2, MICAL2, MILR1, MKX, MLKL, MLPH, MME, MMP17, MMP19, MMP23B, MMP28, MMP9, MOCOS, MOGAT3, MPEG1, MR1, MRC1, MRC2, MRGPRF, MRO, MS4A10, MS4A15, MS4A3, MS4A6A, MS4A7, MSI1, MSR1, MSRB3, MST1, MT1A, MT1E, MT1F, MT1G, MT1H, MT1M, MT1X, MT2A, MTHFD2, MTHFS, MTMR11, MTTP, MUC16, MUC19, MUC3A, MXRA5, MYBPC1, MYBPC2, MYBPC3, MYC, MYH14, MYH4, MYH9, MYL3, MYL4, MYL7, MYL9, MYLIP, MYO1A, MYO1C, MYO1D, MYO3B, MYO5A, MYO5B, MYOCD, MYOF, MYRF, MYRFL, MYT1, NAAA, NAALAD2, NABP1, NALF2, NAT16, NAT2, NBEAL1, NCAN, NCCRP1, NCF2, NCKAP1L, NCMAP, NCOR2, NDEL1, NDNF, NDP, NDRG4, NDST4, NECTIN4, NEFL, NEFM, NEMP2, NETO1, NFASC, NHERF1, NIBAN1, NIPAL1, NKAIN1, NKAIN2, NKAIN4, NKD2, NKX3-1, NKX6-1, NLRC5, NLRP3, NMI, NMUR1, NNMT, NOD1, NOPCHAP1, NOVA2, NOX4, NPAS3, NPC1L1, NPIPB7, NPNT, NPPC, NPW, NPY, NQO1, NR0B1, NR2F1, NRARP, NRCAM, NRG1, NRK, NRN1, NRSN1, NRXN3, NT5C1A, NT5C1B, NTF4, NTN1, NTNG2, NTSR1, NUP210L, NUPR1, NWD1, NXPH1, NXPH2, NYAP2, OAS3, OAT, OCLN, ODAM, ODAPH, OGFRL1, OLFM1, OLFML3, OLR1, ONECUT1, ONECUT2, OPLAH, OPRM1, OR2A1, OR2A7, OR51E1, OR7D2, ORM1, ORM2, OSMR, OSTF1, OTOF, OTP, OTUD7A, OVOL1, OVOL2, OXER1, OXT, P2RX1, P2RX6, P2RY13, P2RY2, P2RY6, P3H2, P4HA2, P4HA3, PABPC1L2A, PABPC1L2B, PABPC4L, PAGE4, PAH, PAK5, PAK6, PAPPA, PAPPA2, PAPSS2, PAQR9, PARP12, PARP14, PARP9, PARVB, PARVG, PAX2, PAX3, PAX5, PAX7, PCDH7, PCDHAC2, PCED1B, PCK2, PCOLCE, PCP2, PCSK1, PCSK5, PCSK6, PDE1A, PDE1B, PDE6A, PDGFB, PDGFRL, PDIA5, PDLIM1, PDLIM2, PDLIM3, PDYN, PDZRN3, PELO, PERP, PGA3, PGM5, PGR, PHACTR2, PHACTR3, PHETA2, PHEX, PHF21B, PHLDB2, PHOX2A, PHOX2B, PHYHD1, PHYHIP, PHYHIPL, PI4K2B, PIEZO1, PIK3AP1, PIK3C2B, PIK3C2G, PIK3CG, PIK3R5, PITX1, PITX2, PITX3, PIWIL2, PIWIL4, PKHD1L1, PKP1, PKP2, PKP3, PLA1A, PLA2G12B, PLA2G4F, PLA2G7, PLA2R1, PLAAT4, PLAC1, PLAC8, PLAC9, PLAU, PLB1, PLCB2, PLCG2, PLCXD2, PLD1, PLD4, PLEK, PLEK2, PLEKHG6, PLG, PLOD2, PLP1, PLP2, PLPP4, PLPPR4, PLSCR1, PLSCR4, PLTP, PMP2, PNLIPRP2, PODXL, POF1B, POLD4, PON3, POSTN, POU2F2, POU3F1, POU4F2, PPARA, PPEF1, PPFIA2, PPFIBP2, PPIC, PPL, PPM1E, PPP1R13L, PPP1R14C, PPP1R1A, PPP2R2C, PRAME, PRCD, PRDM1, PRDM13, PRDM8, PREX1, PRICKLE1, PRICKLE3, PRKCG, PRKCH, PRKX, PRLR, PRMT8, PROC, PROCR, PRODH2, PROSER1, PROZ, PRR15, PRR15L, PRR36, PRRG2, PRRG3, PRRG4, PRRT1B, PRRT2, PRRT4, PRSS16, PRSS22, PRSS23, PRSS3, PRSS35, PRSS8, PSAPL1, PSD2, PSD4, PSMB10, PSMB8, PSMD5, PSME1, PSORS1C1, PTAFR, PTF1A, PTGER4, PTGFR, PTGIR, PTGS2, PTK2B, PTP4A1, PTPN6, PTPRC, PTPRN2, PTPRR, PTPRZ1, PVR, PYCARD, PZP, QNG1, RAB11A, RAB17, RAB20, RAB25, RAB27A, RAB29, RAB32, RAB37, RAB38, RAB39B, RAB3A, RAB3C, RAB6B, RAC2, RAMP1, RASEF, RASGEF1A, RASGRF1, RASL11A, RASSF6, RBBP8NL, RBM24, RBM3, RBP2, RBP3, RBP4, RBP7, RBPMS, RCAN2, RCSD1, RDH10, RELN, RETN, REXO2, RFX7, RGL3, RGMA, RGMB, RGN, RGS13, RGS20, RGS4, RGS5, RGS7, RHBDF2, RHBDL3, RHBG, RHOD, RHOT1, RIMS3, RINL, RIPK3, RIPOR3, RIPPLY2, RLN2, RNASE2, RNASE3, RNASE6, RNF128, RNF135, RNF144B, RNF157, RNF217, RNFT2, ROBO3, RORB, ROS1, RPP25, RPS6KA4, RPS6KL1, RRBP1, RSPO4, RTN4RL2, RTP5, RUNDC3A, RUNDC3B, RUNX1, S100A1, S100A10, S100A11, S100A14, S100A16, S100A8, S100A9, S1PR1, S1PR5, SACK1B, SACK1F, SACK1G, SACK1H, SALL1, SAMD4A, SAMD9, SAMD9L, SAMSN1, SASH3, SAXO5, SBK1, SCG3, SCG5, SCGN, SCIN, SCN10A, SCN2A, SCN3A, SCN4B, SCNN1A, SCRG1, SCRT1, SCRT2, SDC4, SDR16C5, SDR42E1, SDSL, SEC14L4, SEC24D, SELENOP, SELL, SELPLG, SEMA3G, SEMA5A, SEMA5B, SEPTIN3, SERINC5, SERPINA1, SERPINA10, SERPINA12, SERPINA6, SERPINA7, SERPINB1, SERPINB6, SERPINB9, SERPINC1, SERPIND1, SERPINE1, SERPINE3, SERPINF1, SERPINF2, SERPINH1, SERTM2, SEZ6, SFN, SGIP1, SGK1, SGK3, SGMS1, SGMS2, SH2D3A, SH2D4A, SH2D5, SH3PXD2B, SH3RF2, SH3TC1, SH3TC2, SHBG, SHC3, SHD, SHISA2, SHISA7, SHROOM1, SI, SIGLEC1, SIGLEC11, SIGLEC14, SIGLEC7, SIGLEC9, SIM1, SIPA1L1, SIRPB2, SKOR1, SLA, SLAIN1, SLC10A1, SLC12A4, SLC13A5, SLC15A1, SLC15A2, SLC16A3, SLC16A5, SLC16A7, SLC17A3, SLC17A4, SLC17A6, SLC17A7, SLC17A9, SLC1A2, SLC1A5, SLC22A2, SLC22A3, SLC22A6, SLC22A7, SLC25A43, SLC25A45, SLC26A3, SLC27A2, SLC27A3, SLC27A6, SLC2A14, SLC2A3, SLC2A9, SLC30A2, SLC32A1, SLC34A2, SLC35D2, SLC35F1, SLC35F2, SLC38A4, SLC39A13, SLC39A14, SLC39A2, SLC39A4, SLC39A5, SLC3A2, SLC40A1, SLC44A4, SLC47A1, SLC4A1, SLC5A11, SLC5A12, SLC6A1, SLC6A20, SLC6A4, SLC6A5, SLC7A11, SLC7A2, SLC7A4, SLC7A5, SLC7A7, SLCO2A1, SLCO2B1, SLCO4C1, SLCO5A1, SLFN11, SLFN12, SLFN13, SLIT1, SLIT2, SLIT3, SLITRK2, SLN, SLPI, SMAD4, SMAGP, SMARCA2, SMCO3, SMIM10, SMIM18, SMLR1, SMOC1, SMPD3, SMTNL1, SMTNL2, SNAI2, SNAP91, SNCB, SNCG, SOAT2, SOCS3, SOWAHA, SOWAHB, SOX2, SOX21, SOX6, SP100, SP140L, SP6, SPARC, SPATA46, SPDYE3, SPI1, SPINK1, SPINT1, SPINT2, SPMIP8, SPN, SPNS3, SPOCD1, SPOCK2, SPON1, SPON2, SPP1, SPR, SPSB1, SPTBN4, SPTLC3, SPX, SRGAP3, SRPX, SRPX2, SRRM2, SRRM3, SRRM4, SRRM5, SRSF12, SSH3, SSUH2, ST14, ST3GAL1, ST8SIA1, ST8SIA3, STAB1, STBD1, STK3, STK32C, STMN2, STOM, STX11, STX1B, STX3, STXBP2, STXBP6, STYK1, SULT1A1, SULT1A2, SULT2A1, SUMO3, SUSD3, SUSD5, SVEP1, SVOP, SVOPL, SYBU, SYDE2, SYN3, SYNC, SYNE3, SYNE4, SYNGR2, SYNPO, SYNPO2, SYNPR, SYP, SYT1, SYT11, SYT13, SYT2, SYT3, SYT8, SYTL1, SYTL5, TAC1, TACR2, TACSTD2, TAGLN, TAGLN2, TBC1D4, TBC1D8B, TBX20, TBXA2R, TC2N, TCAF2, TCF24, TCIM, TCIRG1, TCP11, TDO2, TEK, TENT5A, TENT5B, TENT5C, TESK2, TF, TFB2M, TFEC, TFF1, TFF2, TFF3, TFPI, TFPI2, TFRC, TGFB1, TGFBI, TGM2, TH, THAP8, THBD, THBS1, THRB, THSD7A, TICAM1, TIMD4, TIMP1, TIMP4, TINAG, TINAGL1, TIPE2, TJP3, TK1, TKTL1, TLCD1, TLCD2, TLCD3B, TLR1, TLR2, TLR3, TLR4, TLR6, TLR7, TLX3, TM4SF5, TMBIM1, TMC4, TMCO4, TMEM102, TMEM106A, TMEM121B, TMEM125, TMEM132B, TMEM141, TMEM144, TMEM145, TMEM151A, TMEM154, TMEM163, TMEM169, TMEM178B, TMEM184A, TMEM200B, TMEM207, TMEM236, TMEM238, TMEM37, TMEM40, TMEM45B, TMEM54, TMEM82, TMEM88, TMPRSS13, TMPRSS6, TMPRSS9, TMT1A, TMT1B, TNC, TNFAIP3, TNFRSF12A, TNFRSF9, TNFSF10, TNFSF15, TNNC1, TNNI1, TNNI2, TNNT1, TNNT2, TNNT3, TNS1, TOR1AIP2, TOX, TOX2, TOX3, TP63, TPD52L1, TPK1, TPM1, TRADD, TRARG1, TREM2, TRH, TRIM17, TRIM29, TRIM36, TRIM38, TRIM47, TRIM55, TRIM6, TRPM2, TRPV2, TRPV6, TSPO, TSTD1, TTC9B, TTLL6, TTYH1, TUBB2A, TUBB2B, TUBB4A, TUNAR, TXNRD3, TYMP, UAP1L1, UGT2A3, UGT2B10, UGT2B11, UGT2B4, UGT2B7, UGT3A1, UGT3A2, UNC13A, UNC79, UNC93A, UNCX, UPK1B, UPK2, UPK3A, UPK3B, UPP1, URAD, USH1C, USP44, UTS2B, VAMP5, VAMP8, VARS2, VAV1, VDR, VGLL1, VIL1, VILL, VIPR1, VIT, VRK2, VSIG4, VSIR, VSTM2A, VSTM2B, VSTM2L, VTCN1, VTN, WARS1, WDFY4, WDR17, WDR72, WNT16, WNT5B, WNT6, WSCD1, XAF1, XAGE2, XKR8, XPNPEP2, ZAP70, ZBTB16, ZC3HAV1, ZCCHC12, ZDHHC12, ZDHHC21, ZDHHC22, ZFHX2, ZFP36, ZFP42, ZFPM2, ZG16, ZIC3, ZKSCAN2, ZMYM3, ZNF185, ZNF257, ZNF365, ZNF397, ZNF469, ZNF540, ZNF571, ZNF600, ZNF805
Column: 42003_2025_8855_MOESM3_ESM.xlsx-3B-Expert_DE_filtered

Genes (65): ADRA1B, ANKRD1, ANXA1, ANXA3, ARHGEF35, ARHGEF5, ARSJ, BARX1, CAVIN3, CCN1, CDKN2B, CEBPD, CEMIP, CHRDL2, CHSY3, CILP, CLDN6, COL8A2, DLK1, EPAS1, FLT1, GALNT6, GDF6, GLIPR1, HBA1, HBA2, HPGD, HSPB6, ITGB4, ITGB6, JPH2, KCNE1, KCNMA1, KRT17, KRT18, KRT8, LOC102723475, LTBR, MCTP2, ME1, MICB, MME, MMP9, NOX4, NPY, P2RY6, PHETA2, PLEK2, PLP2, PRSS35, RAMP1, SERPINE1, SIM1, SLC27A6, SP140L, SPON2, TAGLN, TENT5C, TGM2, THBD, TMEM45B, TNC, TNFSF15, VDR, WNT2
Column: 42003_2025_8855_MOESM3_ESM.xlsx-3B-Cluster5_DE_filtered

Genes (409): ABCG2, ABO, ACP3, ACSL5, ACSM3, ADAM33, ADAMTS18, ADAMTSL5, ADRA1B, AGMAT, AGT, AKAP4, AKR1B10, ALDH3B2, ALOX5AP, ALPK2, AMIGO2, AMN, ANGPTL3, ANO9, ANPEP, ANXA1, ANXA3, ANXA8, ANXA8L1, AP1M2, APBB1IP, APOBR, APOC1, APOE, APOF, APOM, AQP1, AQP10, AQP3, ARHGEF35, ARHGEF5, ARSI, ART4, ATP7B, ATP8B1, ATP8B4, BDKRB1, BDKRB2, BICDL2, BIRC3, BSPRY, C11orf21, C1QA, C1QB, C1orf210, C3, C3AR1, C3orf85, C6orf132, CA4, CAPG, CARD16, CARNS1, CASP1, CASR, CAVIN3, CD14, CD163, CD180, CD28, CD300A, CD300C, CD300E, CD36, CD53, CD84, CD86, CDCP1, CDH3, CEBPD, CEMIP, CHI3L1, CHRDL2, CHST13, CHSY3, CLDN4, CLDN6, CLDN7, CLIC3, COBLL1, COL15A1, COL1A1, COL3A1, COL4A4, COL5A1, COL6A3, COL6A5, COL8A2, COPZ2, CPZ, CRB3, CREB3L1, CREB3L3, CRISPLD2, CSF1R, CSF2RB, CTAGE15, CTAGE6, CTAGE9, CTSV, CYB5R2, CYBB, CYP2S1, CYP2W1, CYP4B1, CYP4F12, CYSLTR1, CYTH4, DAPP1, DCN, DEFB1, DIO1, DLK1, DNASE1L3, DPP4, DPYS, DSC1, DSC3, DSG4, EBI3, ENPP7, EPAS1, EPCAM, EPHA1, EPN3, EPSTI1, ERP27, ERVH48-1, ESRP1, ESRP2, F13A1, F2RL1, F3, F7, FADS6, FAM151A, FBXO2, FCGR2A, FERMT1, FLT1, FMO1, FMOD, FOLR2, FOSL2, FSHR, FST, FYB1, GABRP, GAD2, GALNT6, GBP2, GBP4, GCGR, GIMAP1, GJB2, GJB6, GLIPR1, GPD1, GPR101, GPR141, GPR26, GPR34, GPR78, GRHL2, GRPR, GSTA1, HAND1, HAND2, HAPLN1, HGF, HP, HPGD, HPX, HSPB6, HSPB7, IDO1, IFIH1, IGFBP3, IGFL2, IL1R1, IL36RN, IL6R, INMT, IRF6, ITGAL, ITGAM, ITGB2, ITGB4, ITGB6, IYD, JPH2, KCNJ16, KCNK6, KCNMA1, KCNQ5, KDF1, KDR, KIAA0040, KLHDC7B, KLK6, KRT16, KRT17, KRT18, KRT19, KRT24, KRT7, KRT8, KRT80, KYNU, LAD1, LAIR1, LAMB3, LAPTM5, LARGE2, LCP1, LGALS12, LGALS3, LGR6, LILRB2, LILRB5, LLGL2, LMCD1, LPA, LPO, LRRC19, LRRC2, LRRC32, LRRN4, LTBR, LYL1, MAB21L4, MAN1A1, MARVELD3, MAT1A, MCTP2, ME1, MFSD6L, MGP, MILR1, MLPH, MME, MMP9, MOGAT3, MPEG1, MRC1, MS4A10, MS4A15, MS4A4A, MS4A7, MSR1, MT1E, MT1M, MUC16, MYL4, MYL7, MYL9, MYRF, NCF4, NCKAP1L, NECTIN4, NHERF1, NLRC5, NLRP3, NMUR1, NPNT, NPY, NRK, NT5C1A, NXPH2, OGFRL1, OLR1, OR51E1, OVOL2, P2RY2, P2RY6, PAH, PCED1B, PDE6A, PHETA2, PIK3C2G, PIK3R5, PITX2, PKHD1L1, PKP2, PKP3, PLA2G4F, PLA2G5, PLA2G7, PLEK, PLEK2, PLP2, PNLIPRP2, PODXL, PON1, POSTN, POU5F1, PPL, PRKCH, PRR15, PRRG4, PRSS22, PRSS35, PRSS8, PSAPL1, QNG1, RAB17, RAB25, RAB37, RASSF6, RBBP8NL, RBP2, RELN, REN, RGN, RGS4, RNASE6, S100A14, SACK1B, SACK1F, SAMD9L, SASH3, SCNN1A, SDR16C5, SERPINA7, SERPINB9, SERPIND1, SERPINE3, SERPINF2, SH2D4A, SH3RF2, SIGLEC1, SLC10A1, SLC15A1, SLC17A1, SLC17A9, SLC22A2, SLC27A6, SLC2A5, SLC2A7, SLC30A2, SLC34A2, SLC35F2, SLC39A2, SLC40A1, SLC5A12, SLC7A4, SLC7A7, SLCO2B1, SLN, SLPI, SPI1, SPINT1, SPON1, SPON2, SRGN, STAB1, SYTL5, TACSTD2, TBX20, TEK, TENT5B, TFEC, TFPI, THBD, TINAGL1, TLR3, TLR4, TLR6, TMBIM1, TMCO4, TMEM125, TMEM151A, TMEM40, TMEM82, TMEM88, TMPRSS6, TMT1B, TNFSF15, TNNT2, TRIM55, TRIML2, TRPM2, UGT2B7, UGT3A1, UGT3A2, UPK1B, UPK2, UPK3B, URAD, USH1C, VAMP8, VDR, VGLL1, VIPR1, VIT, VRTN, VSIG4, VTCN1, VTN, WDFY4, WNT16, WNT6, ZFP42
Column: 42003_2025_8855_MOESM3_ESM.xlsx-3B-Feret_DE_filtered

Genes (63): ADRA1B, ANKRD1, ANXA1, ANXA3, ARHGEF35, ARHGEF5, ARSJ, BARX1, CAVIN3, CCN1, CDKN2B, CEBPD, CEMIP, CHRDL2, CHSY3, CILP, CLDN6, COL8A2, DLK1, EPAS1, FLT1, GALNT6, GDF6, GLIPR1, HBA1, HBA2, HPGD, HSPB6, ITGB4, ITGB6, JPH2, KCNE1, KCNMA1, KRT17, KRT18, KRT8, LOC102723475, LTBR, MCTP2, ME1, MME, MMP9, NOX4, NPY, P2RY6, PHETA2, PLEK2, PLP2, PRSS35, RAMP1, SERPINE1, SIM1, SLC27A6, SP140L, SPON2, TAGLN, TENT5C, TGM2, THBD, TMEM45B, TNC, TNFSF15, VDR
Column: 42003_2025_8855_MOESM3_ESM.xlsx-3B-Common_Genes_Expert_Cluster5

Genes (381): ABCG2, ABO, ACSL5, ACSM3, ADAM33, ADAMTS18, ADAMTSL5, ADRA1B, AGMAT, AGT, AKAP4, AKR1B10, ALDH3B2, ALOX5AP, ALPK2, AMIGO2, AMN, ANGPTL3, ANO9, ANPEP, ANXA1, ANXA3, ANXA8, ANXA8L1, AP1M2, APBB1IP, APOBR, APOC1, APOE, APOF, APOM, AQP1, AQP10, AQP3, ARHGEF35, ARHGEF5, ARSI, ART4, ATP7B, ATP8B1, ATP8B4, BDKRB1, BDKRB2, BICDL2, BIRC3, BSPRY, C1orf210, C3, C3AR1, C3orf85, C6orf132, CA4, CAPG, CARNS1, CASP1, CASR, CAVIN3, CD14, CD163, CD180, CD28, CD300A, CD300C, CD300E, CD36, CD53, CD84, CD86, CDCP1, CDH3, CEBPD, CEMIP, CHI3L1, CHRDL2, CHST13, CHSY3, CLDN4, CLDN6, CLDN7, CLIC3, COBLL1, COL15A1, COL1A1, COL3A1, COL4A4, COL5A1, COL6A3, COL6A5, COL8A2, COPZ2, CPZ, CRB3, CREB3L1, CREB3L3, CRISPLD2, CSF1R, CSF2RB, CTAGE15, CTAGE6, CTAGE9, CTSV, CYB5R2, CYBB, CYP2S1, CYP2W1, CYP4B1, CYP4F12, CYSLTR1, CYTH4, DAPP1, DCN, DEFB1, DIO1, DLK1, DNASE1L3, DPP4, DPYS, DSC1, DSC3, EBI3, ENPP7, EPAS1, EPCAM, EPHA1, EPN3, EPSTI1, ERP27, ERVH48-1, ESRP1, ESRP2, F13A1, F2RL1, F3, F7, FADS6, FAM151A, FBXO2, FCGR2A, FERMT1, FLT1, FMO1, FMOD, FOLR2, FOSL2, FSHR, FST, FYB1, GABRP, GAD2, GALNT6, GBP2, GCGR, GIMAP1, GJB2, GJB6, GLIPR1, GPD1, GPR101, GPR141, GPR26, GPR34, GPR78, GRHL2, GRPR, GSTA1, HAND1, HAND2, HAPLN1, HGF, HP, HPGD, HPX, HSPB6, HSPB7, IFIH1, IGFBP3, IGFL2, IL1R1, IL36RN, IL6R, INMT, IRF6, ITGAL, ITGAM, ITGB2, ITGB4, ITGB6, IYD, JPH2, KCNJ16, KCNK6, KCNMA1, KCNQ5, KDF1, KDR, KIAA0040, KLHDC7B, KLK6, KRT16, KRT17, KRT18, KRT19, KRT24, KRT7, KRT8, KRT80, KYNU, LAD1, LAIR1, LAMB3, LAPTM5, LARGE2, LCP1, LGALS12, LGALS3, LGR6, LILRB5, LLGL2, LMCD1, LPA, LPO, LRRC19, LRRC32, LRRN4, LTBR, LYL1, MAN1A1, MARVELD3, MAT1A, MCTP2, ME1, MFSD6L, MGP, MILR1, MLPH, MME, MMP9, MOGAT3, MPEG1, MRC1, MS4A10, MS4A15, MS4A7, MSR1, MT1E, MT1M, MUC16, MYL4, MYL7, MYL9, MYRF, NCKAP1L, NECTIN4, NLRC5, NLRP3, NMUR1, NPNT, NPY, NRK, NT5C1A, NXPH2, OGFRL1, OLR1, OR51E1, OVOL2, P2RY2, P2RY6, PAH, PCED1B, PDE6A, PIK3C2G, PIK3R5, PITX2, PKHD1L1, PKP2, PKP3, PLA2G4F, PLA2G7, PLEK, PLEK2, PLP2, PNLIPRP2, PODXL, POSTN, PPL, PRKCH, PRR15, PRRG4, PRSS22, PRSS35, PRSS8, PSAPL1, RAB17, RAB25, RAB37, RASSF6, RBBP8NL, RBP2, RELN, RGN, RGS4, RNASE6, S100A14, SACK1B, SACK1F, SAMD9L, SASH3, SCNN1A, SDR16C5, SERPINA7, SERPINB9, SERPIND1, SERPINE3, SERPINF2, SH2D4A, SH3RF2, SIGLEC1, SLC10A1, SLC15A1, SLC17A9, SLC22A2, SLC27A6, SLC30A2, SLC34A2, SLC35F2, SLC39A2, SLC40A1, SLC5A12, SLC7A4, SLC7A7, SLCO2B1, SLN, SLPI, SPI1, SPINT1, SPON1, SPON2, STAB1, SYTL5, TACSTD2, TBX20, TEK, TFEC, TFPI, THBD, TINAGL1, TLR3, TLR4, TLR6, TMBIM1, TMCO4, TMEM125, TMEM151A, TMEM40, TMEM82, TMEM88, TMPRSS6, TNFSF15, TNNT2, TRIM55, TRPM2, UGT2B7, UGT3A1, UGT3A2, UPK1B, UPK2, UPK3B, URAD, USH1C, VAMP8, VDR, VGLL1, VIPR1, VIT, VSIG4, VTCN1, VTN, WDFY4, WNT16, WNT6, ZFP42
Column: 42003_2025_8855_MOESM3_ESM.xlsx-3B-Common_Genes_Expert_Feret

Genes (41): ADRA1B, ANXA1, ANXA3, ARHGEF35, ARHGEF5, CAVIN3, CEBPD, CEMIP, CHRDL2, CHSY3, CLDN6, COL8A2, DLK1, EPAS1, FLT1, GALNT6, GLIPR1, HPGD, HSPB6, ITGB4, ITGB6, JPH2, KCNMA1, KRT17, KRT18, KRT8, LTBR, MCTP2, ME1, MME, MMP9, NPY, P2RY6, PLEK2, PLP2, PRSS35, SLC27A6, SPON2, THBD, TNFSF15, VDR
Column: 42003_2025_8855_MOESM3_ESM.xlsx-3B-Common_Genes_Cluster5_Feret; 42003_2025_8855_MOESM3_ESM.xlsx-3B-Common_Genes_All_Three

Paper: PMC12488937
